Paper: PMC3350833
Gene lists read by software from the paper's tables and supplementary files (Rummagene). Names were converted to human gene symbols, whatever the organism studied; row order is not kept.

Column: v1.xml-Table_2-Symbol
Genes (49): CASP4, ZNF692, HNRNPDL, RBBP8, ELMO3, RBMX, LAMA3, RBM25, EZH2, NRXN1, SOX17, PDZD2, PTN, KRT5, MGP, OXTR, ZNF711, HNRNPA2B1, GATA3, IGF1, COL7A1, PNN, SRSF1, DNALI1, RASD1, CCNL1, RUNX3, LUC7L3, ZNF107, SYCP2, LAMC2, SOS1, ZNF789, EBF1, NFKBIZ, METTL3, COL27A1, ZNF207, COL4A6, MBD4, HNRNPD, SFPQ, CDCA7, CHD2, DSC3, CBX3, FUBP1, IFNLR1, COL16A1
